Source: Rummagene, which extracts columns of genes from supplementary tables. Genes are given as human symbols even where the study used another organism, and not in the table's order.

Genes (11): SUPT20H PLAC8 C5 C6 C12orf57 C4A BBS9 C9 C3 C2 C7
Column: v1.xml-Table_2-Contact_C; v1.xml-Table_3-Contact_C

Paper: PMC4497878
